Paper: PMC6932804
Source: Rummagene, which extracts columns of genes from supplementary tables. Genes are given as human symbols even where the study used another organism, and not in the table's order.

Column: pone.0226823.s002.docx-0-Gene
Caption: examined animals, whereof 82/3563 were variants with moderate or high effects on protein function (**S2 Table**)  Filtering results of whole genome sequencing data revealed 83 protein function affecting variants in the candidate genes CPAMD8 and NID1 genes as well as 500 kb upstream and downstream of these genes.None of these variants was associated with the congenital cataract phenotype exclusively present in the affected calves in an autosomal recessive mode of inheritance. These variants were also found in 88 private controls of the breeds Holstein, Fleckvieh, Braunvieh, Vorderwald, German Angus, Galloway, Limousin, Charolais, Hereford, Tyrolean Grey and Miniature Zebu.(DOCX)  Click here for additional data file
Genes (14): ABHD8 CALR3 CPAMD8 EPS15L1 ERO1B GNG4 HAUS8 HEATR1 LYST MYO9B NID1 NWD1 PLVAP USHBP1
